Paper: PMC9822106 (part 55 of 178)
Source: Rummagene, which extracts columns of genes from supplementary tables. Genes are given as human symbols even where the study used another organism, and not in the table's order.

Column: pcbi.1010761.s009.xlsx-Endo_GEMs-V6341
Genes (20): LY9, TMPRSS11A, COX4I2, TMEM191C, CAMK4, PLCH2, PCOLCE2, MMP23B, ITK, BTK, CD200R1, ADAMDEC1, GPR55, IL22, MXRA8, CARMIL2, CCR2, BCAS1, GPBAR1, SMIM22

Column: pcbi.1010761.s009.xlsx-Endo_GEMs-V6342
Genes (23): SBK1, BFSP2, CD40LG, BLNK, KLK11, LRRC25, CCL22, CD200R1, SEMA3C, MATK, P2RY10, RASSF6, FCRLA, AGR3, GPR35, MMP23B, IL1A, PLCH2, SDR16C5, IL22, MXRA8, NSG1, CCL8

Column: pcbi.1010761.s009.xlsx-Endo_GEMs-V6343
Genes (18): JSRP1, BLK, CHIT1, CD6, TPSAB1, PLCH2, TNNC1, IL18RAP, MXRA8, TMC5, PLCB2, SPRR2B, MARCO, RUNX3, SMIM22, MMP23B, IL10, BICDL1

Column: pcbi.1010761.s009.xlsx-Endo_GEMs-V6344
Genes (21): FAIM2, LILRA1, HAMP, RUNX3, ZBP1, IGLL5, CR2, MMP23B, SEMA3C, ODAD3, KLRC1, TTC22, PXYLP1, PARD6A, RAB27B, CLEC5A, PCOLCE2, TCL1A, MEFV, MXRA8, PLCH2

Column: pcbi.1010761.s009.xlsx-Endo_GEMs-V6345
Genes (21): KIF19, COL14A1, CD163, RASGRP4, SAMD3, IKZF2, PLCH2, A2ML1, CSF1R, HK3, BAMBI, CYSLTR2, STK26, LGALS2, MMP23B, RUNX3, RGS9, LILRA4, CTSG, LRFN1, MXRA8

Column: pcbi.1010761.s009.xlsx-Endo_GEMs-V6346
Genes (20): GNG8, XCL2, NSG1, CRTAM, GFI1, NAP1L3, CAMK4, CCL8, KLHDC7B, ICOSLG, CD86, PLCH2, CXorf65, ACTL8, MXRA8, TNNI2, MMP23B, RUNX3, ATP2A3, SPN

Column: pcbi.1010761.s009.xlsx-Endo_GEMs-V6347
Genes (19): PDE3B, MMP23B, PLEKHA2, GPR35, PCSK1N, PCOLCE2, MXRA8, PLCH2, ACP3, NEFL, SBK1, SIGLEC7, RUNX3, PAX5, CD1E, ZG16B, CEACAM6, SCT, NSG1

Column: pcbi.1010761.s009.xlsx-Endo_GEMs-V6348
Genes (19): MXRA8, RUNX3, IL10, RADX, TF, HEPHL1, FBXO41, MMP23B, CPA3, CPA5, CHIT1, OLR1, NECTIN4, BICDL1, CCL3L3, PLCH2, TBX21, IL22, P2RY13

Column: pcbi.1010761.s009.xlsx-Endo_GEMs-V6349
Genes (19): TOGARAM2, PLAAT2, TMPRSS6, ACSM3, PLD4, C11orf21, RHEX, ZC3H12D, LIN7A, BCAS1, PLCH2, SPTSSB, CHST13, MMP23B, RASGRP4, CD1A, MXRA8, LPAR5, RUNX3

Column: pcbi.1010761.s009.xlsx-Endo_GEMs-V6350
Genes (16): FOXP3, STATH, PLCH2, VSIG4, CD163, FOLR3, TNNI2, LILRA6, HSD11B1, RUNX3, SLC22A15, CD101, CLCA4, MXRA8, BANK1, MMP23B

Column: pcbi.1010761.s009.xlsx-Endo_GEMs-V6351
Genes (24): NCAM1, PADI2, UBASH3A, MXRA8, ANKRD22, CCL18, PLCH2, IL2, IL36RN, TMEM170B, AGMAT, PIP5K1B, LILRA6, NCF2, PRG4, P2RY13, RUNX3, WBP2NL, MMP23B, BLK, CAMK4, CD101, SPINK2, FPR3

Column: pcbi.1010761.s009.xlsx-Endo_GEMs-V6352
Genes (19): MXRA8, CLNK, CD86, LILRB3, GSTA1, MYCL, TMC5, PLCH2, TMIGD2, P2RY13, TESPA1, NFE2, MMP23B, CD177, CCL22, RUNX3, TNFRSF17, DUOX2, GNAO1

Column: pcbi.1010761.s009.xlsx-Endo_GEMs-V6353
Genes (20): MEFV, PLCH2, GNAO1, NLRC3, NCR3, NLRP3, RASGRP1, GNG8, CCN5, RUNX3, SIRPG, PLCB2, RGL4, GPR35, CD209, JAKMIP2, MMP23B, PIGR, MXRA8, BCAS1

Column: pcbi.1010761.s009.xlsx-Endo_GEMs-V6354
Genes (18): MCOLN2, RUNX3, CARNS1, SFRP4, HK3, SLC22A15, MXRA8, SLAMF7, IGFL2, SCGB1A1, THEMIS, CHST13, S100Z, PLCH2, BICDL1, MMP23B, EPHB6, ZC3H12D

Column: pcbi.1010761.s009.xlsx-Endo_GEMs-V6355
Genes (16): MB, PADI4, PLCH2, IL17A, ATP1A3, MXRA8, NCR1, LILRA6, VSIG4, CD80, RUNX2, SMIM22, RUNX3, MMP23B, LPL, KCTD21

Column: pcbi.1010761.s009.xlsx-Endo_GEMs-V6356
Genes (18): IGLL5, MMP23B, CD200R1, ZNF831, VIPR1, RUNX3, SIGLEC1, CD244, STEAP4, ARMH1, TMEM182, MXRA8, ASB2, PLCH2, CD101, RASGRP1, ABCD2, UBASH3A

Column: pcbi.1010761.s009.xlsx-Endo_GEMs-V6357
Genes (20): CLCA4, CHRNA1, ASB2, ANKRD22, CLDN3, SLFN12L, S100Z, MXRA8, MMP23B, AZGP1, PADI2, KCNG1, BTK, BPIFB1, SLC2A14, KRT23, CD300LF, RUNX3, KIF19, PLCH2

Column: pcbi.1010761.s009.xlsx-Endo_GEMs-V6358
Genes (20): BICDL1, CST6, GIPR, GAPT, PLCH2, OTOA, MXRA8, HEPHL1, HAMP, RUNX3, LGALS9B, MMP23B, CCL13, TASL, MUC16, CPA3, TREM2, CD86, TIPE2, IL18R1

Column: pcbi.1010761.s009.xlsx-Endo_GEMs-V6359
Genes (19): MMP23B, RUNX3, OSM, CLNK, TLR6, MXRA8, IL17A, CD6, TCL1A, BCAS4, BTLA, PTPRO, TKTL1, CKM, CD300LF, TFEC, NCR3, GPD1L, PLCH2

Column: pcbi.1010761.s009.xlsx-Endo_GEMs-V6360
Genes (19): CCR5, OSM, LRRC17, KRT13, PLCH2, PLCB2, RUNX3, CADM1, MXRA8, P2RY10, GPR34, CCDC170, TASL, TCL1A, FAM177B, FCER1A, YPEL4, WNT10A, MMP23B

Column: pcbi.1010761.s009.xlsx-Endo_GEMs-V6361
Genes (22): CD40LG, MMP23B, ITK, L1TD1, S1PR5, RUNX3, FCRL1, SLC18A2, OSM, GSDMB, LRRC26, IRF5, MYCL, TMC5, UTF1, MXRA8, CASS4, GPA33, TFR2, LILRA1, PLCH2, BCAS1

Column: pcbi.1010761.s009.xlsx-Endo_GEMs-V6362
Genes (23): P2RY13, MUC16, RUNX3, CYSLTR2, MS4A4A, MXRA8, SLC9B1, PLCH2, XCL1, CRABP1, KRT23, MMP23B, FPR2, C12orf42, PRSS57, NR4A3, CLDN10, CD5, CD300A, NLRC4, DOCK2, WFDC1, GFI1

Column: pcbi.1010761.s009.xlsx-Endo_GEMs-V6363
Genes (22): PLCH2, CD300LB, POU2AF1, IL12RB2, CCDC30, B3GAT1, CXCR2, CEACAM5, MMP23B, MXRA8, FBP1, FCER2, ZG16B, JCHAIN, ADAMDEC1, TMEM244, FCAR, UTS2, RUNX3, P2RX1, CHST13, RUNX2

Column: pcbi.1010761.s009.xlsx-Endo_GEMs-V6364
Genes (20): TCAP, MMP23B, SLAMF1, SH2D1B, STEAP4, PLCH2, RUNX3, SPTSSB, LILRA5, GNAO1, IL12RB2, CSF2RA, CHIT1, FCGBP, DNHD1, AGR3, ZNF831, MXRA8, CPA5, CXCR5

Column: pcbi.1010761.s009.xlsx-Endo_GEMs-V6365
Genes (21): TNFRSF13B, MMP23B, LILRA6, VAV1, FCRL2, HDC, PIP, TSPAN32, FAM25A, TF, XCL2, CRTAM, RUNX3, FCRL5, GOLGA7B, LILRA1, AZGP1, PLCH2, VPREB3, MXRA8, SCEL

Column: pcbi.1010761.s009.xlsx-Endo_GEMs-V6366
Genes (20): CEBPA, TMPRSS11A, NLRC4, MMP23B, TMPRSS11E, LPL, S100Z, GCSAM, MCEMP1, IRAG1, TLR7, FCRL1, RUNX3, LIPH, PADI2, SCML4, PTGIS, MXRA8, PLCH2, CD300LF

Column: pcbi.1010761.s009.xlsx-Endo_GEMs-V6367
Genes (19): CLIP4, MT1H, PLCL1, TKTL1, MXRA8, PLCH2, SMOC2, MMP23B, CCL13, GPR27, AGR3, RUNX3, CD300LF, RASGRP4, ACTL8, PIP5K1B, MAP9, RGL4, MUCL1

Column: pcbi.1010761.s009.xlsx-Endo_GEMs-V6368
Genes (20): IL18RAP, TSPOAP1, MMP23B, TNFRSF17, NXPH4, PRSS57, CXCR3, CTSG, SLAIN1, MS4A1, UTS2, PLCH2, RUNX3, CXorf65, TTC16, STEAP4, DENND1C, RAB27B, MXRA8, P2RX5

Column: pcbi.1010761.s009.xlsx-Endo_GEMs-V6369
Genes (18): IL2RA, MB, SMIM22, TNFRSF17, WBP2NL, MXRA8, RGS13, GSDMB, MMP23B, PLCH2, XCL1, NCR1, PADI2, SLAMF9, SIGLEC1, RASGRP4, GFI1, RUNX3

Column: pcbi.1010761.s009.xlsx-Endo_GEMs-V6370
Genes (16): CD101, TPRG1, RUNX3, MXRA8, PLCH2, TIPE2, EPHB6, LILRA6, MMP23B, IL18RAP, CTSG, RNF39, JAKMIP2, CYSLTR2, DIO2, ABCD2

Column: pcbi.1010761.s009.xlsx-Endo_GEMs-V6371
Genes (17): IRF5, ALDH3B1, MXRA8, SNAI3, PLCH2, PTGIR, RUNX3, ERP27, TNFRSF8, JAKMIP2, CPA5, MMP23B, TNFRSF13B, STAP1, TMIGD2, VAV1, ANKS1B

Column: pcbi.1010761.s009.xlsx-Endo_GEMs-V6372
Genes (20): OSM, PTPRO, RUNX3, B3GAT1, GPR132, CD244, MUCL1, MXRA8, SOSTDC1, PNMA5, PLCH2, LIPH, MMP23B, CHST13, ATP1A3, NLRC4, MUC16, GNG8, LPL, UTF1

Column: pcbi.1010761.s009.xlsx-Endo_GEMs-V6373
Genes (18): CHIT1, PADI2, TOGARAM2, NXPH4, MMP23B, ACOT4, PDE1B, RAB11FIP4, IL26, MXRA8, TNFRSF8, CD244, TMPRSS11B, CRTAM, AGMAT, RUNX3, COLGALT2, PLCH2

Column: pcbi.1010761.s009.xlsx-Endo_GEMs-V6374
Genes (18): LILRA6, JAKMIP2, PRCD, RUNX3, ADGRE1, PLCH2, FPR2, GPA33, SOSTDC1, DLEU7, MS4A1, ACP3, ADAP1, GFI1, BTLA, MMP23B, F8A3, MXRA8

Column: pcbi.1010761.s009.xlsx-Endo_GEMs-V6375
Genes (18): RUNX3, GPR84, MB, MXRA8, GFI1, KMO, PLCH2, TBX21, RHEX, FCGBP, SLC6A14, MMP23B, DUOX2, TPSB2, PTGIS, NUP210, MCEMP1, CD200R1

Column: pcbi.1010761.s009.xlsx-Endo_GEMs-V6376
Genes (19): CCR6, ABCD2, ZC3H12D, BFSP2, MYCL, S100Z, MS4A4A, GPR35, RUNX3, PIP, DENND1C, MMP23B, HAMP, MXRA8, PLCH2, IGLL5, SMIM22, MRPS24, FAIM2

Column: pcbi.1010761.s009.xlsx-Endo_GEMs-V6377
Genes (21): CARNS1, PRCD, CD101, AGR3, ACOT4, GSDMB, LILRA5, CD300LB, MMP23B, TMPRSS11A, CCL22, STAT4, KCNA3, CD40LG, RUNX3, RGS13, ENHO, MXRA8, KRT4, OTOA, PLCH2

Column: pcbi.1010761.s009.xlsx-Endo_GEMs-V6378
Genes (22): ACP3, TESPA1, ANKRD22, GPR132, LILRA5, RADX, A2ML1, LY9, MMP23B, SLC2A14, ADH7, OSCAR, MXRA8, GDPGP1, RUNX3, PAQR6, PLA2G7, PAX5, SMPD3, TMPRSS11A, GPA33, PLCH2

Column: pcbi.1010761.s009.xlsx-Endo_GEMs-V6379
Genes (20): PNOC, VPREB3, CYSLTR2, MMP23B, PNMA5, MYCL, ZBED2, SLA, FCGBP, PLCH2, OSCAR, LILRA6, MXRA8, RUNX3, SEMA3C, APOBR, TFEC, TOGARAM2, ENHO, SIDT1

Column: pcbi.1010761.s009.xlsx-Endo_GEMs-V6380
Genes (18): CDH6, MXRA8, CD209, KRT1, PLCH2, FCER1A, MMP23B, WNT10A, TFR2, STAP1, PLCB2, TREM2, ACOT4, PDE3B, SERPINB4, KIF5C, RHEX, RUNX3

Column: pcbi.1010761.s009.xlsx-Endo_GEMs-V6381
Genes (18): CLEC4C, SCT, PCOLCE2, PLCB2, LILRA2, CPA3, RUNX3, TOGARAM2, LPL, MXRA8, UTF1, OSCAR, IL26, MMP23B, CD300LB, IRF5, PLCH2, NR4A3

Column: pcbi.1010761.s009.xlsx-Endo_GEMs-V6382
Genes (19): CD163, A2ML1, TF, FXYD2, AMTN, COL14A1, RUNX3, CPA5, SMOC2, GPA33, MMP23B, CEACAM4, PRSS57, MUC16, MXRA8, PLCH2, IL1A, DEGS2, PNMA5

Column: pcbi.1010761.s009.xlsx-Endo_GEMs-V6383
Genes (20): RGS13, TGFBR3L, KMO, SLC22A15, MMP23B, FCRL3, S1PR5, CCL17, P2RY13, KCNE4, PLCH2, MUC16, CD300LB, RUNX3, UPK1B, MNMIP1, KREMEN2, MXRA8, S100Z, TNFRSF13C

Column: pcbi.1010761.s009.xlsx-Endo_GEMs-V6384
Genes (19): IL33R, SIT1, SOWAHD, FAM177B, PIK3R5, KRT78, CCL18, PCSK1N, KIR3DL2, RUNX3, MXRA8, MS4A1, KRT23, SERPINB13, TNFSF8, MMP23B, PLCH2, CD22, CD1C

Column: pcbi.1010761.s009.xlsx-Endo_GEMs-V6385
Genes (22): TMIGD2, EPHA1, RUNX3, FBXO41, PLCH2, SMIM5, PTGIS, MXRA8, AMTN, OSM, PXYLP1, P2RY10, TOGARAM2, GPX2, MB, LILRA5, GPC3, CYSLTR2, SLAIN1, C12orf42, MMP23B, SIDT1

Column: pcbi.1010761.s009.xlsx-Endo_GEMs-V6386
Genes (17): KRT23, IL36RN, TASL, SPTSSB, TMEM191C, KLK1, RUNX3, TESPA1, ANK3, RTKN2, CD300LB, MXRA8, PADI2, TCL1A, SEMA3C, PLCH2, MMP23B

Column: pcbi.1010761.s009.xlsx-Endo_GEMs-V6387
Genes (20): KRT4, CD200R1, CASS4, PPP2R2B, ANKRD22, SAP25, TLR7, CD1A, JAKMIP2, MEFV, CACNA2D3, RUNX3, MMP23B, CD72, CCR7, CNR2, CHST13, PLAAT2, PLCH2, MXRA8

Column: pcbi.1010761.s009.xlsx-Endo_GEMs-V6388
Genes (18): ACP3, MT1H, IL12RB2, RUNX3, MXRA8, IQCN, PLCH2, MMP23B, ANK3, TREM2, P2RX1, PTPRO, CD1A, GPR55, TMPRSS11A, CEACAM4, PLEKHB1, CX3CR1

Column: pcbi.1010761.s009.xlsx-Endo_GEMs-V6389
Genes (17): PNMA5, PLCH2, LPL, CCR2, MXRA8, CEACAM4, FPR2, MMP23B, MUCL1, CD244, VSIG1, CYP24A1, CXCR2, EPHA1, RUNX3, WDFY4, AGR3

Column: pcbi.1010761.s009.xlsx-Endo_GEMs-V6390
Genes (17): PTGIR, PRKCQ, RUNX3, JAKMIP2, MXRA8, CD163, TFEC, CACNA2D3, PTPRO, MMP23B, LILRA5, PLCH2, GPR35, IL12RB2, ADAM28, BICDL1, ADAMDEC1

Column: pcbi.1010761.s009.xlsx-Endo_GEMs-V6391
Genes (20): EPHB6, SCGB1A1, SERPINB13, PLCH2, ADGRE1, TMC5, EREG, CD300LF, PIK3R5, CD200R1, CD1A, SLC9B1, MMP23B, MXRA8, LRRC26, DUOXA2, PIGR, LILRA2, PAX5, RUNX3

Column: pcbi.1010761.s009.xlsx-Endo_GEMs-V6392
Genes (20): SLAMF6, PRSS57, LPL, LILRA1, DIO2, NCR3, PLCH2, SLC6A14, RAB27B, SNAI3, CPA5, RUNX3, SLFN12L, FCRLA, TMC5, GPR132, MXRA8, HDC, MMP23B, P2RY13

Column: pcbi.1010761.s009.xlsx-Endo_GEMs-V6393
Genes (21): SLAMF6, MMP23B, TGFBR3L, RUNX3, B3GAT1, REM2, MXRA8, FCGR2B, SLC2A14, PLCH2, SERPINB7, GNAO1, FPR3, OSM, CEACAM5, TNNI2, BCAS1, RHEX, CACNA2D3, IL26, AGR3

Column: pcbi.1010761.s009.xlsx-Endo_GEMs-V6394
Genes (19): TXK, GIPR, CCR6, TNFRSF8, MMP23B, PLCH2, NTNG2, LY86, SYTL2, A2ML1, P2RY10, MXRA8, RUNX3, HDC, PBX4, NCR1, PACSIN1, LPL, CD5

Column: pcbi.1010761.s009.xlsx-Endo_GEMs-V6395
Genes (20): MXRA8, TNFRSF8, FPR2, HDC, IL17A, PADI2, VSIG4, CEACAM5, CD1E, RUNX3, CRTAM, IL18RAP, S100Z, MMP23B, FAM177B, WNT10A, TKTL1, TNNI2, PLCH2, NXPH4

Column: pcbi.1010761.s009.xlsx-Endo_GEMs-V6396
Genes (19): ABCD2, AZGP1, TOGARAM2, PARD6A, MXRA8, SLAMF7, ATP1A3, MBNL3, APOBEC3H, AMTN, UTF1, MMP23B, OPRL1, P2RY10, SCGB1A1, BLNK, PLCH2, LPL, RUNX3

Column: pcbi.1010761.s009.xlsx-Endo_GEMs-V6397
Genes (18): PLCH2, FZD3, FAM3D, FCRL5, CHST13, IL33R, PTGIS, CD300LB, P2RY13, RUNX3, SAMD3, ABCD2, MMP23B, KCNG1, CYSLTR2, MXRA8, TOGARAM2, TXK

Column: pcbi.1010761.s009.xlsx-Endo_GEMs-V6398
Genes (16): MMP23B, MUC16, UTF1, MXRA8, OMD, ARMH1, TAFA2, RUNX3, CCR2, CR2, PLCH2, VPREB3, COL11A1, CPA3, CLEC4G, CCR7

Column: pcbi.1010761.s009.xlsx-Endo_GEMs-V6399
Genes (21): PLCH2, GPR55, TLR6, RUNX3, SBK1, CD1C, AZGP1, CCR2, DENND1C, SLAMF6, MXRA8, MMP23B, P2RY13, ADGRG5, IL22, CARNS1, CD300A, TGFBR3L, MT1H, ZC3H12D, RADX

Column: pcbi.1010761.s009.xlsx-Endo_GEMs-V6400
Genes (21): DLEU7, ENHO, SYT5, MUC16, RUNX3, IL17RB, CLEC4C, BCL2L14, MMP23B, NLRC4, PLCH2, PIP, FCRL1, CHIT1, FOLR2, LY9, CXCR5, SEMA3C, CST6, NECTIN4, MXRA8

Column: pcbi.1010761.s009.xlsx-Endo_GEMs-V6401
Genes (20): RADX, PCSK1N, MMP23B, CD300LF, CR2, LY9, LMTK3, RUNX3, GCSAM, XYLT1, NUP210, HSD11B1, CD72, PLCB2, S100Z, NPIPB4, TMIGD2, CPA3, PLCH2, MXRA8

Column: pcbi.1010761.s009.xlsx-Endo_GEMs-V6402
Genes (20): AMTN, UTF1, SMOC2, PLCH2, MXRA8, ACP3, MMP23B, SLAMF6, PADI2, CD300A, SLC9B1, NUP210, PI16, SMIM1, GFI1, FCER1A, S1PR5, KMO, RUNX3, BFSP2

Column: pcbi.1010761.s009.xlsx-Endo_GEMs-V6403
Genes (21): PLCH2, S1PR5, LY9, RUNX3, VSIG4, LRRC26, LPAR5, RAB27B, WNT10A, ASB2, MT1H, P2RX1, MMP23B, SLC2A14, LILRB2, SPTSSB, TMEM191C, CCDC184, TBX21, MXRA8, LRRC17

Column: pcbi.1010761.s009.xlsx-Endo_GEMs-V6404
Genes (21): RUNX3, CHST13, DIO2, KCNK12, RASGRP4, OSM, SMOC2, PIP, TFEC, SPMIP8, SLC16A10, FCRLA, PLCB2, AOC1, IL12RB2, PLCH2, MMP23B, MXRA8, CD300LB, WBP2NL, GPR132

Column: pcbi.1010761.s009.xlsx-Endo_GEMs-V6405
Genes (20): MXRA8, CEACAM5, SPINK2, SLAMF6, CD80, SBK1, CD244, TREM1, P2RX5, CRABP1, RUNX3, ACP3, PLA2G7, MMP23B, PDE1B, PLCH2, LILRA1, WNT10A, BCL2L14, S100Z

Column: pcbi.1010761.s009.xlsx-Endo_GEMs-V6406
Genes (16): MMP23B, PLCH2, AMTN, FFAR2, SMIM22, MXRA8, CCR6, RUNX2, MRPS24, PADI2, CD101, PTPRO, NLRP3, NCR1, MUC16, RUNX3

Column: pcbi.1010761.s009.xlsx-Endo_GEMs-V6407
Genes (19): PIP, GNAO1, IRF5, KRT13, CD300LB, CYSLTR2, ANK3, MMP23B, PDE3B, RUNX3, SCML4, PLCH2, TMPRSS11B, MXRA8, FFAR2, DAPP1, SST, SLC2A14, BLK

Column: pcbi.1010761.s009.xlsx-Endo_GEMs-V6408
Genes (19): FAIM2, SEMA3C, PIK3R5, MS4A1, MMP23B, S1PR5, TMC5, P2RY13, MXRA8, OSCAR, UTF1, ADH7, DUOX2, RUNX3, TCAP, TFEC, PRSS57, CDHR3, PLCH2

Column: pcbi.1010761.s009.xlsx-Endo_GEMs-V6409
Genes (20): DLEU7, MXRA8, TF, STAP1, GCSAM, PLD4, LGALS9B, SLC16A10, TNFSF15, TSPOAP1, MMP23B, RUNX3, PLCH2, AGR3, CCL17, CR2, CHST13, PRG4, TTC22, CASS4

Column: pcbi.1010761.s009.xlsx-Endo_GEMs-V6410
Genes (16): CEACAM6, BCL2L14, CD72, PLCH2, RUNX3, MMP23B, CPA5, NSG1, MXRA8, P2RX5, MYCL, SYNPO2, ACP3, MUCL1, BLNK, IRF5

Column: pcbi.1010761.s009.xlsx-Endo_GEMs-V6411
Genes (14): IRF5, CARNS1, RUNX3, P2RY13, MXRA8, MMP23B, ADAMDEC1, STATH, PLCH2, SMKR1, TASL, WDFY4, FCRL3, NUP210

Column: pcbi.1010761.s009.xlsx-Endo_GEMs-V6412
Genes (14): MMP23B, PCOLCE2, OLR1, TMPRSS11E, MXRA8, PLCB2, GFI1, AOC1, RUNX3, MBOAT1, AZGP1, KCNA3, PLCH2, BANK1

Column: pcbi.1010761.s009.xlsx-Endo_GEMs-V6413
Genes (18): BCL2L14, WNT10A, P2RY10, MXRA8, SPINK2, RUNX3, ATG9B, GCSAM, RHEX, PRSS22, CD300LB, KIR3DL2, PLCH2, AZGP1, SLAMF1, PLEKHH2, MMP23B, IL26

Column: pcbi.1010761.s009.xlsx-Endo_GEMs-V6414
Genes (19): TMIGD2, LILRA1, OSCAR, CPA3, RUNX3, CCL22, MXRA8, PLCH2, WDFY4, MMP23B, CD300LB, CYP24A1, GFI1, HDC, SYTL2, SPINK2, PNOC, CCDC170, PIK3R5

Column: pcbi.1010761.s009.xlsx-Endo_GEMs-V6415
Genes (17): UTF1, PLCH2, FPR3, TLR6, GPA33, ACP3, VSIG4, CCL17, RUNX3, MXRA8, AOC1, FCRLA, TMC5, FCRL5, IL33R, CD177, MMP23B

Column: pcbi.1010761.s009.xlsx-Endo_GEMs-V6416
Genes (18): PTGIS, S1PR5, OMD, MMP23B, CCDC170, CHST13, CLNK, GCSAM, RUNX3, MXRA8, SCEL, MCEMP1, B3GAT1, CD1A, TLR7, GPR84, PLCH2, FFAR2

Column: pcbi.1010761.s009.xlsx-Endo_GEMs-V6417
Genes (17): SOWAHD, KRT23, GAPT, NSG1, MXRA8, REM2, MMP23B, COL14A1, AGR3, RUNX3, ANK3, PAX5, SIGLEC1, TMC5, PLCH2, ZG16B, GPR55

Column: pcbi.1010761.s009.xlsx-Endo_GEMs-V6418
Genes (18): CD1A, PLCH2, MMP23B, NXPH4, RUNX3, GCSAM, SOWAHD, ERP27, PDE1B, DUOXA2, PLA2G7, GFI1, KLRC4, CCL17, BCL2L14, MXRA8, AZGP1, PLCB2

Column: pcbi.1010761.s009.xlsx-Endo_GEMs-V6419
Genes (19): CPA5, RASSF6, MRPS24, MMP23B, FCER1A, ACOT4, KREMEN2, MXRA8, UBASH3A, PLA2G7, SNAI3, CDH6, LILRA1, KCNG1, WNT10A, RUNX3, TMIGD2, PLCH2, IL17RB

Column: pcbi.1010761.s009.xlsx-Endo_GEMs-V6420
Genes (17): GPR55, PLD4, MXRA8, PCSK1N, TLR7, LGALS9B, RGS13, CD200R1, DLEU7, MMP23B, SIDT1, PRG4, CD244, CEACAM6, S1PR5, RUNX3, PLCH2

Column: pcbi.1010761.s009.xlsx-Endo_GEMs-V6421
Genes (21): PLAAT2, CD1A, TCL1A, TNNT3, PLB1, CARNS1, LGALS9B, CACNA2D3, KCNA3, LIPH, XCL2, KLHDC7B, KRT4, ADAMDEC1, RUNX3, MMP23B, TLR7, MXRA8, PLCH2, CD300LB, DEGS2

Column: pcbi.1010761.s009.xlsx-Endo_GEMs-V6422
Genes (18): MMP23B, TLR7, KCNA3, MXRA8, CD180, LRRC26, PXYLP1, RUNX3, S1PR5, IL17RB, CHST13, SPINK2, ABCD2, KCNG1, TNFSF8, WBP2NL, PLCH2, SNAI3

Column: pcbi.1010761.s009.xlsx-Endo_GEMs-V6423
Genes (18): LRRC26, TPSAB1, GPR84, VAV1, TASL, RUNX3, MXRA8, AMTN, MMP23B, LPAR5, OSM, MS4A4A, CASS4, CCL8, TNFRSF8, PLCH2, SIGLEC14, TF

Column: pcbi.1010761.s009.xlsx-Endo_GEMs-V6424
Genes (17): RUNX3, MMP23B, DLEU7, SERPINB13, PLCH2, MT1H, AZGP1, C11orf21, ABCD2, HDC, MXRA8, CCR6, TGFBR3L, JAKMIP2, CCL22, S100Z, CD177

Column: pcbi.1010761.s009.xlsx-Endo_GEMs-V6425
Genes (19): IRF5, CD80, MXRA8, RUNX3, KRT23, TLR7, CHST13, CD5, CACNA2D3, PTGIS, PLAAT2, CD1C, KCNE4, MMP23B, FAIM2, PLCH2, PLCB2, TSPOAP1, C11orf21

Column: pcbi.1010761.s009.xlsx-Endo_GEMs-V6426
Genes (18): PLCH2, MXRA8, KRT23, CEACAM6, FAIM2, A2ML1, MMP23B, CEACAM5, FCRL2, FCRL3, TPRG1, RUNX3, PI16, SPTSSB, AOC1, CCR2, ADAMDEC1, TNFRSF13B

Column: pcbi.1010761.s009.xlsx-Endo_GEMs-V6427
Genes (22): PRG4, CEACAM4, BTK, FCRL2, SLC2A14, TGFBR3L, RUNX3, MB, MMP23B, IL1A, TNFRSF8, TMC5, MT1H, SOWAHD, SLAMF9, HAMP, RUNX2, MXRA8, PLCH2, PLA2G7, ERP27, CD300A

Column: pcbi.1010761.s009.xlsx-Endo_GEMs-V6428
Genes (16): PNMA5, CD1A, CD1E, PTPRJ, CD209, TGFBR3L, RHEX, REM2, P2RX1, MMP23B, RUNX3, MXRA8, SST, PLD4, PLCH2, PTGIS

Column: pcbi.1010761.s009.xlsx-Endo_GEMs-V6429
Genes (19): TPSAB1, MMP23B, CD180, CEACAM6, COL14A1, RUNX3, OSM, COL19A1, CD177, CARNS1, FOLR2, MXRA8, TFEC, PLCH2, FFAR2, RASSF6, STAP1, CNR2, DLEU7

Column: pcbi.1010761.s009.xlsx-Endo_GEMs-V6430
Genes (21): RUNX3, KCNA3, CNR2, SLC22A15, SPTSSB, PLCH2, MUC16, P2RX5, CCR6, SIGLEC1, EPHB6, MMP23B, TFEC, RNF39, ANKRD22, OVOL1, KMO, CARNS1, OSCAR, CD300LB, MXRA8

Column: pcbi.1010761.s009.xlsx-Endo_GEMs-V6431
Genes (20): RUNX3, PTGIS, CD177, CD1A, PAX5, TPSAB1, TFEC, DLEU7, HDC, DUOX2, CPA5, DHRS9, MXRA8, MMP23B, SOWAHD, STK26, PLCH2, PLA2G7, FCRL2, CD80

Column: pcbi.1010761.s009.xlsx-Endo_GEMs-V6432
Genes (15): LPL, CD101, TMIGD2, FCRL2, TNFRSF13B, GSTA1, ZNF831, DLEU7, RUNX3, AOC1, MXRA8, MMP23B, PLCH2, SIDT1, PIP

Column: pcbi.1010761.s009.xlsx-Endo_GEMs-V6433
Genes (19): A2ML1, LIPH, SNAI3, HDC, MXRA8, MMP23B, KCNG1, VPREB3, CD1C, GPR55, FCRL2, PLCH2, LILRA1, RUNX3, CYSLTR2, AOC1, TMC5, FCRL1, ARMH1

Column: pcbi.1010761.s009.xlsx-Endo_GEMs-V6434
Genes (22): MMP23B, TIPE2, ACSM3, PNMA5, PCSK1N, LIPH, RUNX3, CR2, GNAO1, ACOT4, PIP, PTPRO, DLEU7, RADX, HAMP, LY9, COL19A1, PLCH2, TPSAB1, TLR7, MXRA8, AOC1

Column: pcbi.1010761.s009.xlsx-Endo_GEMs-V6435
Genes (21): TIPE2, PLEKHB1, RUNX3, MXRA8, PPP2R2B, A2ML1, PLCH2, MMP23B, SMOC2, PDE1B, GOLGA7B, IL22, EPHB6, FCRLA, IGLL5, GCSAM, SLAIN1, TNFRSF13B, LPL, CPA5, SPTSSB

Column: pcbi.1010761.s009.xlsx-Endo_GEMs-V6436
Genes (16): POU2AF1, COL14A1, FCGBP, SLAMF7, TIPE2, TFEC, NXPH4, MMP23B, RUNX3, ABCD2, TASL, TOGARAM2, IL18RAP, CD86, PLCH2, MXRA8

Column: pcbi.1010761.s009.xlsx-Endo_GEMs-V6437
Genes (21): VPREB3, PLAAT2, RUNX3, AK5, IL12RB2, KRT23, FAIM2, SLC18A2, MS4A4A, TIPE2, SLC2A14, CLCA4, MMP23B, PLCH2, GPR55, RADX, SIDT1, MBNL3, TGFBR3L, MXRA8, POU2AF1

Column: pcbi.1010761.s009.xlsx-Endo_GEMs-V6438
Genes (18): STAP1, CEACAM6, FCRLA, HDC, SIGLEC1, ADGRG5, TNFSF8, RUNX3, MXRA8, PAX5, CPA5, SMIM22, IGLL5, DUOXA2, GGT1, MMP23B, PLCH2, TIPE2

Column: pcbi.1010761.s009.xlsx-Endo_GEMs-V6439
Genes (15): TMIGD2, RUNX3, MMP23B, TREM2, CD177, PTPRO, SLC2A14, SNAI3, SLC18A2, TIPE2, LPL, CD72, DLEU7, PLCH2, MXRA8

Column: pcbi.1010761.s009.xlsx-Endo_GEMs-V6440
Genes (16): SIGLEC1, TSPOAP1, SNAI3, CYSLTR2, FOLR2, MXRA8, RUNX3, TIPE2, JAKMIP2, TLR7, IL1A, MMP23B, PLCH2, VAV1, IGLL5, AGR3

Column: pcbi.1010761.s009.xlsx-Endo_GEMs-V6441
Genes (19): ZG16B, MXRA8, ERP27, PLAAT2, SIGLEC1, SERPINB4, RUNX2, CD72, PNOC, MT1H, RUNX3, PLCH2, MMP23B, KCNA3, NCR1, DHRS9, TIPE2, LMTK3, SBK1

Column: pcbi.1010761.s009.xlsx-Endo_GEMs-V6442
Genes (17): SIGLEC1, SLC2A14, P2RX1, IL18RAP, ADAMDEC1, STAP1, LIPH, TIPE2, SPINK2, PLCH2, AK5, ZNF831, MMP23B, RUNX3, SIGLEC14, MXRA8, PIK3R5

Column: pcbi.1010761.s009.xlsx-Endo_GEMs-V6443
Genes (17): FCRL5, MMP23B, CYSLTR2, GCSAM, DENND1C, CCR2, A2ML1, AK5, RUNX3, TIPE2, CCL8, CD209, RNF43, MBNL3, ACTL8, PLCH2, MXRA8

Column: pcbi.1010761.s009.xlsx-Endo_GEMs-V6444
Genes (19): SBK1, IL17RB, PLCH2, CCL13, FCRL5, PCSK1N, SIGLEC1, CD72, MMP23B, AK5, SOWAHD, SPTSSB, RUNX3, ADH7, TIPE2, MXRA8, ERP27, CD101, VAV1

Column: pcbi.1010761.s009.xlsx-Endo_GEMs-V6445
Genes (18): MMP23B, PLCH2, CHST13, FPR3, TCL1A, VAV1, FCRL5, RUNX3, SIDT1, PTPRO, TMEM182, TIPE2, PNOC, PTGIS, KCNG1, ADH7, MXRA8, AK5

Column: pcbi.1010761.s009.xlsx-Endo_GEMs-V6446
Genes (19): AMTN, PAX5, PNMA5, IL18RAP, AK5, DUOXA2, TNFRSF13B, ADH7, CCL22, MXRA8, MMP23B, PLCH2, TIPE2, FCRL5, COL14A1, JAKMIP2, ZG16B, RUNX3, TTC22

Column: pcbi.1010761.s009.xlsx-Endo_GEMs-V6447
Genes (21): CD177, REM2, GCSAM, ADAMDEC1, CPA5, MRPS24, TIPE2, MXRA8, SPINK2, PLCH2, GNAO1, PDE1B, FCRL5, PTGIS, WBP2NL, SPTSSB, AGR3, RUNX3, PLD4, MMP23B, AK5

Column: pcbi.1010761.s009.xlsx-Endo_GEMs-V6448
Genes (16): ADAMDEC1, MXRA8, AK5, CCR2, TGFBR3L, MUCL1, FCRL5, PLCH2, MMP23B, FCER1A, TFEC, PCSK1N, RUNX3, TIPE2, PIP, DLEU7

Column: pcbi.1010761.s009.xlsx-Endo_GEMs-V6449
Genes (15): GPR132, TIPE2, OSCAR, ERP27, MXRA8, RUNX3, SOWAHD, FCRL5, AK5, PLAAT2, MMP23B, FCRL2, PLCH2, SPINK2, ADAMDEC1

Column: pcbi.1010761.s009.xlsx-Endo_GEMs-V6450
Genes (20): FCGBP, FCRL5, SBK1, MMP23B, TIPE2, AK5, MXRA8, FCRL2, TOGARAM2, IL12RB2, TFEC, REM2, CD177, TGFBR3L, TNFRSF17, PLCH2, CD1C, RUNX3, COL14A1, AZGP1

Column: pcbi.1010761.s009.xlsx-Endo_GEMs-V6451
Genes (18): RHEX, PRG4, MMP23B, AGR3, SPINK2, ADAMDEC1, TIPE2, TMPRSS11A, FCRLA, PLCH2, CD101, FCRL5, IRF5, MXRA8, PNMA5, WBP2NL, AK5, RUNX3

Column: pcbi.1010761.s009.xlsx-Endo_GEMs-V6452
Genes (16): WBP2NL, SIGLEC1, RUNX3, UTF1, FCRL5, PTPRO, MXRA8, TIPE2, CD80, AK5, PLCH2, MMP23B, PDE1B, PNMA5, COL19A1, MUC16

Column: pcbi.1010761.s009.xlsx-Endo_GEMs-V6453
Genes (18): PLCH2, KCNA3, FCRLA, MUC16, CD1A, FCRL5, AK5, AOC1, KCNG1, LRRC26, PTGIS, MMP23B, MXRA8, RUNX3, TIPE2, AZGP1, HAMP, SLC18A2

Column: pcbi.1010761.s009.xlsx-Endo_GEMs-V6454
Genes (17): TIPE2, POU2AF1, AK5, CDH6, HDC, CACNA2D3, SERPINB2, RASSF6, GCSAM, MXRA8, SLC16A10, TGFBR3L, PLCH2, RUNX3, FCRL5, TCL1A, MMP23B

Column: pcbi.1010761.s009.xlsx-Endo_GEMs-V6455
Genes (19): MXRA8, FCRLA, GPR55, FCRL5, STAP1, TMC5, RASSF6, PLCH2, TIPE2, NXPH4, MMP23B, SIGLEC1, AZGP1, AK5, RUNX3, SBK1, PLCB2, PDE1B, RADX

Column: pcbi.1010761.s009.xlsx-Endo_GEMs-V6456
Genes (15): IL18RAP, MMP23B, CYSLTR2, REM2, FCRL5, AK5, TIPE2, MXRA8, PNMA5, RUNX3, PTGIS, PLCH2, HAMP, MT1H, PTPRO

Column: pcbi.1010761.s009.xlsx-Endo_GEMs-V6457
Genes (15): FCRL5, TIPE2, SLAMF9, SOSTDC1, MXRA8, AMTN, RUNX3, SBK1, AK5, PLCH2, MMP23B, ERP27, IL17RB, FCRL3, GPR55

Column: pcbi.1010761.s009.xlsx-Endo_GEMs-V6458
Genes (15): HDC, DLEU7, MMP23B, TIPE2, PLA2G7, SPINK2, RUNX3, SLAMF9, AK5, PLCH2, ERP27, FCRL5, SIGLEC1, CEACAM5, MXRA8

Column: pcbi.1010761.s009.xlsx-Endo_GEMs-V6459
Genes (17): AK5, PLCH2, CCL17, FCRL5, MXRA8, RHEX, SLC18A2, TIPE2, COL19A1, TOGARAM2, AOC1, RNF43, MMP23B, ADH7, RUNX3, PLAAT2, SPINK2

Column: pcbi.1010761.s009.xlsx-Endo_GEMs-V6460
Genes (17): FCRL5, MMP23B, PDE1B, COL19A1, PLCH2, TIPE2, AK5, CD177, LPL, GNAO1, RUNX3, KCNG1, MXRA8, SBK1, AOC1, AMTN, LGR6

Column: pcbi.1010761.s009.xlsx-Endo_GEMs-V6461
Genes (16): MMP23B, AK5, FCRL5, PLCH2, PDE1B, PARD6B, FCER1A, CR2, RUNX3, SLAMF9, ADH7, MXRA8, GPR55, MUC16, TIPE2, LGALS9B

Column: pcbi.1010761.s009.xlsx-Endo_GEMs-V6462
Genes (17): MMP23B, PLCB2, LGALS9B, TIPE2, FCRL5, MXRA8, FCRL2, LIPH, PLCH2, RUNX3, UTF1, DHRS9, AK5, TNNT3, CD177, FCRLA, CEACAM6

Column: pcbi.1010761.s009.xlsx-Endo_GEMs-V6463
Genes (18): TIPE2, PLCH2, AK5, GPR55, LGR6, RASSF6, SLAMF9, TTC22, PNMA5, S1PR5, HDC, AZGP1, MXRA8, RUNX3, SLC6A14, FCRL5, COL19A1, MMP23B

Column: pcbi.1010761.s009.xlsx-Endo_GEMs-V6464
Genes (14): CPA5, SOWAHD, RUNX3, COL19A1, ADAMDEC1, MMP23B, PLCH2, FCRL2, MXRA8, FCRL5, TIPE2, SLAMF9, AK5, SNAI3

Column: pcbi.1010761.s009.xlsx-Endo_GEMs-V6465
Genes (16): FCRL2, SPINK2, TIPE2, IL18RAP, FCRL5, NXPH4, AK5, PDE1B, RUNX3, IL12RB2, PLCH2, CD177, MMP23B, MXRA8, GSTA1, COL19A1

Column: pcbi.1010761.s009.xlsx-Endo_GEMs-V6466
Genes (15): AK5, TMC5, MXRA8, MMP23B, PLCH2, FCGBP, FCRL2, SLC18A2, FCRL5, ERMN, ADH7, TIPE2, SBK1, CD72, RUNX3

Column: pcbi.1010761.s009.xlsx-Endo_GEMs-V6467
Genes (18): FCRLA, SLAMF9, COL14A1, MXRA8, FCRL2, RUNX3, PLCH2, SLC16A10, KMO, FCRL5, CD177, ERMN, SPINK2, TIPE2, PDE1B, MMP23B, NSG1, AK5

Column: pcbi.1010761.s009.xlsx-Endo_GEMs-V6468
Genes (15): PTGIS, STAP1, MMP23B, RUNX3, COL19A1, AK5, PAX5, PLCH2, FCRLA, FCRL5, TIPE2, FCRL2, MXRA8, SLC16A10, ERMN

Column: pcbi.1010761.s009.xlsx-Endo_GEMs-V6469
Genes (14): RUNX3, COL19A1, FCRL2, AMTN, TIPE2, REM2, ERMN, FCRL5, AK5, PLCH2, MMP23B, PTPRO, A2ML1, MXRA8

Column: pcbi.1010761.s009.xlsx-Endo_GEMs-V6470
Genes (15): AK5, TIPE2, FCGBP, FCRL5, ERMN, CEACAM6, MXRA8, FCRL2, REM2, PLCH2, CD1A, RUNX3, MMP23B, TTC22, SLC16A10

Column: pcbi.1010761.s009.xlsx-Endo_GEMs-V6471
Genes (15): RUNX3, AK5, TIPE2, PLCH2, MMP23B, FCRL5, CCL22, DLEU7, RASSF6, ERMN, FCRL2, MXRA8, KMO, STAP1, SLAMF9

Column: pcbi.1010761.s009.xlsx-Endo_GEMs-V6472
Genes (13): NXPH4, IL1A, AK5, TIPE2, MMP23B, MXRA8, SBK1, RASSF6, FCRL5, FCRL2, PLCH2, ERMN, RUNX3

Column: pcbi.1010761.s009.xlsx-Endo_GEMs-V6473
Genes (12): FCRL2, MMP23B, GPR55, PLCH2, ERMN, PDE1B, FCRL5, AK5, TLR7, MXRA8, TIPE2, RUNX3

Column: pcbi.1010761.s009.xlsx-Endo_GEMs-V6474
Genes (13): MXRA8, AK5, PLCH2, CD177, TGFBR3L, COL19A1, FCRL2, TIPE2, A2ML1, RUNX3, MMP23B, FCRL5, ERMN

Column: pcbi.1010761.s009.xlsx-Endo_GEMs-V6475
Genes (14): P2RX5, RUNX3, FCRL2, TIPE2, PLCH2, ERMN, MXRA8, AK5, COL19A1, PDE1B, MMP23B, SOWAHD, FCRL5, PLAAT2

Column: pcbi.1010761.s009.xlsx-Endo_GEMs-V6477
Genes (12): MXRA8, SOWAHD, RUNX3, FCRL5, FCRL2, RASSF6, PLCH2, ERMN, PLAAT2, MMP23B, AK5, TIPE2

Column: pcbi.1010761.s009.xlsx-Endo_GEMs-V6478
Genes (12): PLAAT2, ERMN, RUNX3, RASSF6, AK5, PLCH2, MMP23B, TIPE2, MXRA8, SLAMF9, FCRL2, FCRL5

Column: pcbi.1010761.s009.xlsx-Endo_GEMs-V6479; pcbi.1010761.s009.xlsx-Endo_GEMs-V6480; pcbi.1010761.s009.xlsx-Endo_GEMs-V6481; pcbi.1010761.s009.xlsx-Endo_GEMs-V6482; pcbi.1010761.s009.xlsx-Endo_GEMs-V6483; and 11 more
Genes (9): AK5, TIPE2, RUNX3, ERMN, PLCH2, FCRL5, MMP23B, MXRA8, FCRL2

Column: pcbi.1010761.s009.xlsx-Epi_GEMs-V1
Genes (42): SERPINE2, KRT7, BGN, GPX2, COXFA4L3, AKR1C1, ACTA1, SPRR2E, LY6D, NDRG1, TMSB15B, SLC7A7, IFI6, GPR68, DST, CST7, TK1, IVL, UPK1B, SLC24A4, FDCSP, SLAMF1, PAGE2, APBB1, TMEM71, CX3CR1, SPINK6, JAK3, SPRR1B, KRT6B, CXCL9, CXCR3, CCNB1, AK5, AKR1C3, ODAPH, DES, HSD11B1, TXN, HAL, CCL3, NMUR1

Column: pcbi.1010761.s009.xlsx-Epi_GEMs-V2
Genes (40): ANKRD55, ERO1A, COL6A2, KIR2DL1, NTRK2, MYL1, CLCA4, CCL20, CMTM2, SLPI, IDO1, S100A9, CD247, ANXA3, SFRP1, S100A6, ICOS, SCGB3A1, MGST1, IFNG, CATSPER1, GPX2, TRABD2A, SBSN, SELENOP, ETV1, AURKB, LGALS7B, BIRC5, IL9R, ALDH3B1, SOX9, KRT19, AKR1C2, PERP, COL17A1, KRT81, CADM1, CD1E, KCNK5

Column: pcbi.1010761.s009.xlsx-Epi_GEMs-V3
Genes (38): CALML5, AKR1C2, KLK5, GSTP1, RARRES1, KLRF1, TOP2A, SELL, CD9, MAP1LC3A, KRT16, ELF3, LAMC2, AKR1C3, CD69, SOBP, GSTM3, SPIB, TPSB2, ISG15, COL6A3, TNC, AKAP5, PDCD1, PADI4, SYNPO2, PRAM1, CDKN3, IL1RN, LRRN3, IL9R, HPGD, ACTC1, NTS, CXCL6, GPC3, CXCR6, SPP1

Column: pcbi.1010761.s009.xlsx-Epi_GEMs-V4
Genes (46): NTRK2, CRABP2, DMKN, S100A8, TNFRSF17, LILRA2, SLC1A7, GPX2, CD5, CXCL17, SPRR2A, CST7, COL6A1, MT1H, SPINK2, CXCR6, RNASE7, PAGE2, KRT86, CLDN3, IFI6, CXorf65, CLEC4D, SPRR2D, CATSPER1, C1R, TMOD1, S100A11, AGR2, SUZ12, GSTM3, MKI67, HSPB1, KLF12, CENPW, UPP1, SCGB3A1, GPA33, SAP25, PLK1, CSF3R, S100A12, YPEL1, SNCG, TCIM, CD7

Column: pcbi.1010761.s009.xlsx-Epi_GEMs-V5
Genes (45): DEFB1, HBEGF, NFIB, SERP2, CXCL14, CD59, FCGBP, CST1, IL1R2, SP140, CRYAB, AKR1C1, LGALS7, CPNE7, SPRR3, FCRL6, KRT6C, LCN2, ITGAM, TIMP3, TMC5, ZNF568, SCGB1A1, ALDH3A1, FBLN5, MS4A2, CXCR6, CDC20, C5AR2, FASLG, DCN, RHOV, FXYD3, IFNG, KRT6A, COL3A1, FXYD7, AKR1C3, CX3CR1, SPARC, GPR27, PTTG1, KRTDAP, INSL3, GIMAP7

Column: pcbi.1010761.s009.xlsx-Epi_GEMs-V6
Genes (45): S100A7, KCNA3, PDZK1IP1, S100A2, RRM2, CCNB1, LILRB3, GJB6, MZB1, COL7A1, CCL4, PGGHG, COXFA4L3, CENPF, CARMIL2, CD74, AKR1C1, P2RY10, FGFBP2, VNN2, ACOT4, BPIFB1, ADH7, ZNF829, FASLG, KCNE3, GDF10, CCL20, COL3A1, CXCL14, PAX5, CCDC141, NUPR1, GAPDH, LRRK2, PDGFD, DEFB4A, PURA, TNNT1, H2AC25, TMPRSS6, NQO1, FAM3D, CST6, PTHLH

Column: pcbi.1010761.s009.xlsx-Epi_GEMs-V7
Genes (44): HS3ST3B1, UBE2C, FCRLA, ALDH2, FBP1, PTGDR, PMCH, PGD, JAG1, SOSTDC1, SPRR3, TNFRSF4, UCHL1, LY6D, NQO1, PRDX1, LCN2, CCL4, CDC20, CXCR2, CXCL13, GPRASP1, NIPBL, FCER1G, IFITM3, TMPRSS2, DES, SIRPG, SERPINI1, SERPINB5, HP, TGFBI, PFN2, ARRDC5, TMEM45A, NPPC, SMIM14, KRT6C, AGFG2, NTS, KRT6B, COL1A2, SPRR2A, KCNE1
